Paper: PMC11208274
Gene lists read by software from the paper's tables and supplementary files (Rummagene). Names were converted to human gene symbols, whatever the organism studied; row order is not kept.

Column: 13258_2024_1521_MOESM4_ESM.xlsx-PDD_genes-Symbol
Genes (1620): ADRB1 STXBP2 GRIA1 UBAP1 CASP7 PPP3CB SPACA6 LZTS1 ADPRS HDAC6 DAPL1 PPARD EPS15 MLST8 NUPR1 FGA ATP6V1E1 EIF4EBP1 ABCC1 RPS3 USP47 LPCAT3 RAB7A YWHAE FAF1 EHMT2 GNAI3 UBB TOMM7 ARAP1 CRH RPS27L SFN DNAJA1 STK24 STAMBP ATP2A3 GSDMC CDKN1B NMT1 ATG9A SHARPIN PDX1 TPP1 GPSM1 TIMM50 E2F2 HLA-F SNW1 EPN1 FOXO1 RALA LACRT PTPMT1 SAR1A STYXL1 SLC39A8 PLD1 HIPK2 DAPK2 ZFYVE26 VPS53 PIDD1 SEPTIN4 PACS2 IKBKG LILRB1 TMC8 SMAP2 CD3E RAB11A NSFL1C CSF1R DDX3X MAPK1 KNL1 GRK4 LAPTM5 WNT3A DEPTOR GIT1 MSH2 HTR1B IL20RA AP4B1 PHKG2 EPN2 FDFT1 PLSCR3 SQSTM1 RAB31 UFL1 PRKACB TSG101 ARHGEF2 EDA2R PIK3CA STUB1 TYROBP HMOX1 BIRC5 ITGB1 EYA4 BRD4 BRMS1 STAT4 NCF4 CASP5 AP2A2 PCBP1 ARL8B PDK4 KCNE1 ASAP3 PRKCB MSX1 LIAS CDC42 DAPK3 SLC1A5 BCL2L14 ERBB3 FAIM2 ZMYND11 HLA-DRA MYD88 NOD2 RIPK1 IGF1 ANLN ATG7 ATG16L2 SCRT2 UBXN6 FKBP1B EYA2 PTPN23 SLC3A2 APAF1 TNFSF10 PRKAA2 PTK6 GLS GNAI2 CTSK AP2S1 ITM2C AGAP1 HUWE1 ACSL4 FGB IFI27 ASAP2 IL2RG PRKRA DFFB CTSC TMEM41B ANGPT1 MAP1LC3C ALOX5 ANKRD13A TP63 CRADD BCL2L12 ATP6V0D1 RPL26 SH3GLB2 PIK3C3 STK25 CTSG VPS4B VPS45 BMF RHOT1 IFNGR2 IQSEC2 MT3 VPS37D WIPI2 INHBA PARD3 GLUD2 SP100 SRC CXCL8 BIRC3 CYP1B1 SFPQ ATIC ARR3 ATM PRKAR1B STRADB CASP8AP2 MVB12A PTGIS SRGN CASP3 STX4 BDNF EIF4G1 LTBR ILRUN RALB ATG13 P2RX7 G0S2 CREB3 ATP5IF1 EMP3 MAP3K7 TRIM32 CHAC1 MPO TP53INP1 PLK3 VPS37B ADRB2 EEA1 TRIAP1 ANKRD13C ACAA2 RAB6A IGF2R ALOX12 IL3RA BAX TP53INP2 EPO GAPDH LPAR1 STS VPS16 HSP90AA1 TRADD MUC1 SLC7A11 MOAP1 CACNG8 NAMPT LRSAM1 NCKAP1 TMEM95 EHD4 MET MAPK8IP2 CD63 CD74 SCRIB IVNS1ABP FYCO1 FGFR1 CACNG2 FTH1 EIF2AK2 IL2 CTSV ARAP3 GRK5 AP3S2 GGA2 CIDEB CHMP7 ZNF385A CFAP65 SST GSTP1 DDX5 TSC1 AGT NLRP1 RAB33B RIMOC1 PSEN1 USP36 UBQLN1 RAB3GAP1 NANOS3 IFNB1 DLG4 MAP2K7 PML AKR1C3 IL33 STAM SYK IL18 TNFRSF1B FOS RETREG3 CD24 CCL2 LDLR SPATA33 NACC2 LIX1 IL2RB AP1G1 GNS STBD1 LAMP1 GZMH PRELID1 ATG4A SYNPO2 STX17 HAP1 PCSK9 CHP1 RAMP3 AIFM1 IRF9 CAAP1 GREM1 CHMP6 FCER1G ATP6V0A4 FAM162A JAK3 FOXO3 CORO1A ITGAV OPA1 PRF1 GOPC CBS AR SYVN1 CCAR2 CAPN10 EHD2 EHD1 LCK SUPT20H RNF34 MAP3K5 EXOC4 APP ACAP3 CLTC FAM220A TNFRSF10B SLC31A1 BORCS7 RUBCN SNX14 EPM2A SLC35F6 KXD1 ATG2A MUL1 TYR HGF SAT2 MYC FSTL1 PARD6G NOG ITPR1 CCK CBLB PPP3CA TOM1L1 TMEM106B POU4F2 EMC6 SMCP STX12 ACSL3 EEF1A1 PEX2 HERPUD1 RUBCNL DAXX PERP SMURF1 CD9 CD46 BAG3 ANXA2 ZNF385B RBSN ARSA ATG101 NQO1 FUCA1 S100A8 TMEM161A SLC11A2 AP4S1 VPS28 CLN5 EIF2S1 CTSZ CHMP3 VPS26A ATG16L1 TNP2 NFS1 BECN1 SCOC URI1 HMGB2 NPC1 ATP13A2 SFRP1 TIRAP DIABLO ERN2 PPP2R1B CD36 IFI27L1 NPC2 GALNS CTTN FKBP1A M6PR PTPRC EZR SCAF11 ACO1 PEA15 GPX4 BCL2A1 QSOX1 OTUB1 LMBRD1 MMP1 PMP22 CACNG5 HIPK1 CUL5 PDCD6IP EGF RFFL BLOC1S1 TIMP3 SORL1 IRGM BACH1 LAMP3 MTMR2 TNFRSF1A ST13 AKT2 NKX2-3 SNAP25 KIT BNIP1 ATG2B FADD IDS ARF1 ACP5 KIF5B ATG10 DAP PLA2G5 SPG11 ITGA6 SNF8 MDM2 ARC VPS41 NOD1 LRRTM1 GPX1 CAV3 SQLE PHLDA3 DCC SPNS1 SH3KBP1 BCL3 ZPBP DNAJC6 TP73 AP1S3 GABARAPL1 PARP9 PRKCI FADS2 CYCS RHOT2 CASP1 PEX14 PEBP1 ARFGAP2 PLEKHF1 TNFRSF10D PPP1R13B PRKCD PARP2 ATF4 TBC1D14 PPP3R2 AP3B1 IRF1 DAP3 DNASE2B SESN2 SUMF1 NCK1 DEDD APLN CALY MTMR3 MADD ZNF205 BNIP3L USP30 PRKAR2B CDIP1 NBN SELENOK AP2A1 BECN2 MAGEA3 GSS RAB11FIP4 KRT8 VAMP3 PYCARD CASP4 YAP1 PRKACA ATG12 MAP2K5 UFM1 GTF2H2 SHH ATP6V0B ARSG CDKN2A FMNL1 ANKRD27 PIP5K1C TIAL1 SPATA2 ALOX15 ASAH2 NEDD4 VDAC3 SLC39A14 ADM NR4A2 BCL2L11 FASTK DAPK1 LARP1 HYOU1 ATP2A2 EDEM1 VPS35 NOL3 BORCS8 MAP1LC3B FDX1 TRAF1 SOD1 RNF5 NCF2 CDH1 IFT20 ABCB9 GSDME IFI6 UBQLN4 USE1 MAPK8IP1 LAMP2 AKR1C2 IL19 SIVA1 RAB14 GH1 TAF9 HLA-E ATP6V1H IL1RAP PDCD10 BRCA1 RAB22A ATP7A PADI4 AP3S1 TNFAIP3 FIS1 MANBA HRAS KLHL3 SLC25A5 VPS37C IRAK2 SELENOS MTMR8 SCN2A EXOC7 CTSO PAK2 FHIT ATP6V1A MAPK3 TMEM117 SNAI1 ATP6V0E1 DCST1 ACSL6 TLR3 AEN BRCA2 PPIA ING2 UCHL1 EEF1A2 NLRP7 PIK3R3 MBTPS2 CALR RRP8 LRRK2 GSDMB RIPK3 GNPTG G6PD BTK ARSB PIK3R2 VPS37A SNX1 AP1G2 RNF19B GM2A NGF RETREG2 SRPX SAT1 B4GALT1 ROCK1 TNFRSF12A TNFRSF10A HLA-G CASP8 IKBKB TRAF5 UACA ZNF622 CD27 AATF IDUA PRKCQ CSNK2A1 PIKFYVE AP4E1 USP6 ACAP2 MPV17L CHMP1B ZSWIM2 CLN3 CBL STAT6 RNF41 LGALS3 DNAJB9 SMAP1 PSD AP3M2 PICALM MTOR STAT5B SH3GL2 PRKAR2A NUMB SPTLC2 ACSL5 ATP6V1C1 RAB19 SNX16 NME5 TGFBR1 CUL2 PIP5K1A WAC CLVS1 FTL PIP4K2C EI24 NAPSA ZC3HC1 PPM1F VTA1 BOK CLTB PLD2 KCNE2 NTF3 EGFR POLDIP2 SCFD1 INCA1 RNF186 GALC PXK LRBA MIF BMPR1B TXNDC12 VEGFA PRKDC E2F1 BDKRB2 ITGA3 AP1B1 ATP6V1C2 GHITM GGA1 RNF146 ULK3 TOM1 NAGLU GSG1L AKT1 FHOD1 CD5 CANX INHBB PLAGL2 PPP1CA HSF1 USP21 PDK2 ABL1 SSTR3 CAPN2 RAB23 TREX1 DAB2 EPHA2 APPL1 PAWR IFT88 DEDD2 WNK1 RET CD68 YWHAG PRODH SLC40A1 AP4M1 PPT2 GSDMA SIAH2 BRSK2 IRAK3 AIRE EXOG SH3GL1 HIC1 SERINC3 MT1G RAB3GAP2 TM9SF1 BCL10 AP3D1 BORCS6 PLEKHM1 DDIT4 PCBP2 MKNK2 TRIM39 PRKCZ MFN2 ASAH1 RSPO1 ARFGAP1 ZEB1 MTM1 NFKB1 CTNNA1 TMEM102 BCL2L1 PPP3CC PSD2 PTH FYN LIX1L TECPR1 SLC25A4 ITGA5 FASLG CYLD PIAS4 CTSB JAK1 MKLN1 EMP2 PLAUR NCF1 CHMP5 SNAPIN CLU RAB11FIP3 ARFIP2 ARF6 SNX6 BSG RAB43 PARK7 CRYAB CX3CL1 ELAPOR1 FGFR4 SIRT2 ATG5 UBQLN2 GRINA SMCR8 PEX5 ICAM1 ADORA1 LRRTM2 SMURF2 RAB5B FLOT1 TMEM14A DCN VNN1 RHEB TRAP1 QARS1 MAGI2 IL3 GSKIP CARD8 RTKN2 NOS3 SELE PDIA3 POLB ARNT SFRP4 VPS25 AIFM2 CASP9 GSK3B CDK5R1 BID PHIP GFRAL ATG3 RPL8 HSPA5 CAV2 CEACAM6 RTL10 FZD9 NDUFS3 WNT4 PTK2 GABARAPL2 JUN BAG5 CHEK2 GCC2 PCSK6 NAF1 XBP1 IREB2 TP53 PDPK1 DNM1L SLC17A5 TBC1D12 SNAP29 FEZ2 FLOT2 ATG9B CD81 EYA1 TMBIM1 DNM3 TFRC PDCD5 BLOC1S2 IRAK4 PIK3CB NTRK2 TERT HLA-C GBA1 CD44 CASP12 GRID2 MYO7A CSF2RB HIP1 EXOC1 RAF1 CD164 ASAP1 MAP3K14 CACNG3 COL2A1 CRY1 HTR2B WDR24 ANKRD13B CDKN1A COA8 DYRK2 ATP5MC3 CXCR4 CRIP1 STING1 CXCL12 PRKAB1 DLD THBS1 HRK RETREG1 APELA SLC8A1 CBLC IL4 YWHAB MCL1 FXN CIB1 MLLT11 PARP1 STAT5A PMAIP1 PLAA CHMP4C DDIT3 PROM2 ATP6V0A2 RB1 PHF23 GNPTAB PRNP NRG1 RAB35 CTSF FAS AGAP2 NONO GLUD1 VPS26B IRF2 NHERF1 IL1R1 ARAP2 CAMP SNCA WDR45B CAPNS1 PF4 SPACA1 P4HB LIPA UVRAG ATG4C NOX1 ACBD5 IFNGR1 TRAF7 CUL1 NRG3 TF GRB2 GOT1 IFNAR1 IRAK1 ENO1 VPS54 DTX3L HDAC10 DRAM1 CHMP1A MCOLN1 HTT TFDP1 PELP1 CYBB LPAR3 VDAC1 ACAP1 RAB11B TMEM190 TNFRSF25 FMR1 KLHL24 BCL2 TICAM1 IFI30 TLE5 ARRB2 NECAB2 GNLY CHP2 ITCH EXOC8 FBXW7 HSPA2 HNRNPK ITGB4 PGAM5 GRK2 IL2RA NTRK3 GABARAP JAK2 LILRB4 DNAJB1 S100A9 HSPA1B ERO1A NLRP2 PIK3R1 RNF183 TMEM39A PSAPL1 USP10 TMBIM6 STEAP3 CAMKK2 IL6R ATXN2 PJVK CCR5 DLAT NLRC4 NKG7 ACSL1 PSMD10 PEX3 AP1M2 IL1B CTSA HLA-DOB FGG TRIM13 ATP6V1B1 PSD4 ADAM8 SGMS1 STK4 PGD ACP2 ATP10B AKR1C1 HPCA TFPT SMAD3 PRKACG DLC1 HIF1A PSD3 IQSEC3 RAB9A LEPROT ACRBP GRK3 DDIAS SNX18 UBE4B RAB11FIP5 ACVR1B RBCK1 TMEM50B CREB3L1 CALCOCO2 ATP6V1E2 EFNB2 CSF2 NFATC4 AMBRA1 IFNG INS ENTPD4 AGTR2 PSAP TMEM109 DAB2IP ITPRIP SNX32 IFNAR2 CACNG4 SCG2 VPS33B PDCD6 PIK3R4 RPL11 GATA4 CHCHD10 EYA3 EPN3 PARD6B ATP6V0D2 POU4F1 PICK1 HYAL2 TMEM74 DNM2 TEX101 RPTOR TIGAR TRIM23 WWP1 KITLG EEF2K FANCD2 ANXA6 ATP6V1B2 CD14 BCLAF1 EPG5 NLRP6 PIK3C2B ATG4B AP3B2 PRKX SORT1 RAB11FIP1 TXNDC5 VHL PPT1 DNM1 VTI1A MAZ TPM1 FLT1 DBH LEPROTL1 CEACAM1 DKK1 NOC2L ACR NGFR OGG1 ACKR3 SESN1 ABCA2 BAK1 ULK2 DDRGK1 STK3 HMGCR ARRB1 SIAH1 NFKBIA AGA ERN1 WDR45 CTSW CHMP2B F2R LY96 CDC37 VDAC2 DIDO1 WDR54 TAF9B LIPT1 WIPI1 SGPP1 DTNBP1 SENP1 TFDP2 AVP AP1S1 APOL1 ERP29 PAFAH1B2 PLA2G4A ZBP1 VPS13B TGFB2 TP53BP2 CASP2 GAA GRID1 FAM170B CHMP4A DRD4 GRK7 MAP1LC3B2 DELE1 STAT1 LRPAP1 CD28 LGALS12 LAPTM4B RAB11FIP2 NRBP2 TBC1D5 RAMP1 ATAD1 IKBKE ZFYVE1 HTRA2 RUFY1 MSH6 VAMP7 RACK1 PTPN1 PDHB MFGE8 ATP6V1G1 RPS7 PLCG1 SCYL2 CACNG7 IFI16 IGF1R MFSD8 GUSB ATP6V1G2 YOD1 HDAC1 VTI1B BAG1 ATP6V0C HIP1R CASP6 IQSEC1 GCLM AP1M1 AP3M1 PPP3R1 ATP6V0E2 PLA2G15 FTMT CP CUL3 PTPN2 ATF6 PIP4K2A CA9 CHMP4B RAB1B ERCC6 CALM1 SH3GL3 SERPINA5 GPER1 NBR1 CLVS2 SFTPD HSPA1L RAMP2 GCLC YWHAQ BIK VCP GDNF UBXN2B LHCGR IL12A WWOX CDKN2D MAN2B1 TCF7L2 STK11 CHUK ITGB3 TAFAZZIN CERS1 DNASE2 GCSH SERPINB1 GGCT NFE2L2 RNF213 ADRB3 HLA-B FBH1 RPS6KB1 CFLAR SERPINA1 ATF3 TSC2 IL7 SH3RF1 MAPK9 PLA1A MYH14 PIP5K1B TGFB1 GIT2 CD38 BIRC2 DKKL1 AUP1 YBX3 HEXB SNX5 PINK1 CUL4A TRIB3 VAMP8 SH3GLB1 CTNS FIGNL1 RAB4A ING5 PANX1 ITGB2 GRK6 CTH PELI3 SLC11A1 NLRP3 EQTN TRAF2 BIRC6 ARL6IP5 AKT3 EEF2 VPS33A FSTL4 ERBB2 SPTLC1 TBC1D25 ATP2A1 INSR PIK3CG ITGAM SESN3 CRHBP ERBB4 BMP4 ATP6V0A1 RNF31 IZUMO1 DDX47 MELK CXCR1 SKIL CDK5 TYK2 RGS19 CD70 FEZ1 CSNK2A2 WDFY3 ATP8B3 HEXA IL24 VAMP2 EMC2 FGFR3 NEU1 TRIP11 ULK1 ELANE USP8 ENDOD1 NDUFA13 PRKCA FGF10 HGSNAT GLS2 RAB1A EMP1 BORCS5 PRDX2 TSPAN8 MTF1 YWHAH BCL2L10 UNC5B HINT1 PTPRT MYBBP1A GSK3A CASP10 CARS1 PSME3 XIAP PTEN SGPL1 PDK1 PIH1D1 RHOA HMGB1 ZFYVE16 SNAI2 UBA5 RAB5A MMP9 LAPTM4A HSPA8 VAC14 STAT3 CHMP2A CLEC16A HSBP1 MNT LGMN CTSS HSP90AB1 SFRP2 VPS4A RAB5C SIK1 SNRNP70 CTSH NKX3-1 PPID SCARB2 RIN3 USP28 ZDHHC3 TUSC1 GZMB IFI27L2 HPS4 CEBPB RAC1 RAB24 BAG6 UMOD SGSH HLA-A SAG MLH1 VPS39 NAGA IL1A PARD6A CX3CR1 TOPORS GATA1 USP5 FAIM CLTA BAD MVB12B ARFGAP3 LRP1 DIRAS3 HSPA6 SPHK1 WDR35 YWHAZ MAPK7 CAPN1 DPP4 FURIN RABEP1 SOD2 BMP5 SDF4 RIPK2 TRPM7 TNFRSF10C MYLK GGA3 NRG2 VPS36 HSPB8 CCDC136 ELL3 LDLRAP1 NLE1 VPS13C ATG4D ANKRD13D HPS1 AHI1 SNX7 AP2B1 TPD52L1 ARMC10 TNF STAT2 OPHN1 PCGF2 SMPD1 PTGS2 GSDMD TNFSF12 NAGPA RELA ENTREP1 OGT CRYBA1 AP2M1 FNIP2 EIF2AK3 AIM2 VMP1 PAK5 HYAL3 MARCHF7 TM2D1 PLCG2 FEM1B SEC22B CXCR2 KEAP1 MAP1LC3A PIK3R5 HGS PTTG1IP PRKN PITHD1 SIRT1 RND2 TBK1 CTSL BBC3 AZU1 C9orf72 TLE1 PIK3CD DPF2 KRT18 IL6 NTRK1 GLA PDGFRA MTMR14 UFC1 CISD1 GFAP WDR81 CTSD CLTCL1 OPTN DRD3 BCAP31 EHD3 CTSE PRKAR1A MIA PIP4K2B CAMK2B STAM2 FGFR2 JMY NCK2 ATG14 CAV1 ZNF304 TLR4 ACACA ATP7B SUPT5H VAMP4 ATP6V1D AP1S2 PHB2 SPACA3 CEACAM5 SNX30 UBXN2A VIPAS39 ENDOG BCL2L2 ATP6AP1 MAEL EP300 SERPINE1 PTRH2 USP4 TRAF6 TICAM2 CALCRL PPIF SNX4 BNIP3 LGALS8 NEU4 CYLC1 KDR H2BC9 NOTCH1 ANO6 TPT1 TEKT3 GLB1 TCIRG1 VPS13D DRD2 PCSK4 LRP2 MLKL TMEM50A ACSF2 ACHE TEX264 NCOA4 KDM1A RUFY4 UBE2K DCST2 GRN MAPK8 HSPB1 DFFA HSPA1A GRK1 ACVR1 CNTN2 MFF PPP1R15A SHISA5 P2RX4 SDCBP CCR2 TMEM225 NEDD4L HYAL1 RB1CC1 DNAJC10

Column: 13258_2024_1521_MOESM5_ESM.xlsx-cor_text_TIDE-Supplementary_Table_2_Correlation_between_TIDE_scores_and_prognostic_genes_in_risk_model; 13258_2024_1521_MOESM6_ESM.xlsx-Sheet1-Supplementary_Table_3_The_Receiver_operating_characteristic_results_of_prognostic_genes_in_risk_model; 13258_2024_1521_MOESM7_ESM.xlsx-Sheet1-Supplementary_Table_4_Correlation_between_immune_cells_and_genes_in_risk_model
Genes (8): BCL3 CTSC CD5 HMOX1 CD38 TYROBP CCR5 CDH1
